Paper: PMC8130905
Gene lists read by software from the paper's tables and supplementary files (Rummagene). Names were converted to human gene symbols, whatever the organism studied; row order is not kept.

Column: 6668845.f2.xlsx-Total-Gene_Name
Caption: Table S2. Phosphopeptide annotation in HMC and ARC lenses  Click here for additional data file
Genes (149): ACTA2, ADH1A, ALDH1A1, ALDH1A3, ALDOA, ALDOC, AMOTL1, ANK2, AP1B1, AQP2, ARPC2, ASMT, ATG4D, ATP1A3, ATP1A4, ATP6V1A, ATP8A2, BAG4, BASP1, BFSP1, BFSP2, BPGM, CA2, CA4, CARHSP1, CAVIN1, CBR1, CDC27, CERK, CFL1, CHRNA9, CHRNB4, CLTC, CORO1B, COTL1, CRACDL, CRYAA, CRYBA1, CRYBA2, CRYBA4, CRYBB1, CRYBB2, CRYBB3, CRYGB, CRYGC, CRYGD, CRYGS, CRYZ, CTNNB1, CYB5R1, EIF4A2, ENO1, EPB41, EPB41L2, EPB41L3, EPHB1, ESD, FABP5, FAN1, FLNC, FRMPD4, G6PD, GAPDH, GDI2, GJA3, GMPR2, GPI, GSR, GSS, HAAO, HLA-B, HSP90AA1, HSP90AB1, HSPA4, HSPA5, IMPDH1, JAM3, LCT, LDHB, LDHC, LGALS1, LIM2, LTA4H, LYPLA1, MAP2K2, MCRIP2, ME1, MPV17L2, MT-CYB, MVD, MYO1A, NAXD, NDRG1, NEGR1, NME2, NRCAM, PACSIN3, PAFAH1B1, PCBD1, PCMT1, PEBP1, PEX10, PGAM1, PGK1, PGLS, PGM1, PHPT1, PKM, PLEC, PRDX1, PRDX6, PRKACA, PRPS2, PRX, PSMA6, PSMD13, PYGB, RAB11A, RAB13, RAB6C, RAB7A, RAC1, RNPEP, SEC14L2, SERPINB1, SERPINB6, SERPINF1, SGPP2, SMYD5, SPTA1, SPTBN1, TALDO1, TCP1, TGM2, TKT, TP53I3, TSEN2, TUBA1B, UBC, UCHL1, UGT1A5, VIM, VPS54, WARS1, YKT6, YWHAB, YWHAG, YWHAH, ZNF747

Column: 6668845.f2.xlsx-Reliable_sites-Gene_Name
Caption: Table S2. Phosphopeptide annotation in HMC and ARC lenses  Click here for additional data file
Genes (129): ACTA2, ADH1A, ALDH1A1, ALDH1A3, ALDOA, ALDOC, ANK2, AP1B1, AQP2, ASMT, ATG4D, ATP1A4, ATP6V1A, BASP1, BFSP1, BFSP2, BPGM, CA2, CA4, CARHSP1, CAVIN1, CBR1, CFL1, CHRNA9, CHRNB4, CLTC, CORO1B, COTL1, CRYAA, CRYBA1, CRYBA2, CRYBA4, CRYBB1, CRYBB2, CRYBB3, CRYGB, CRYGC, CRYGD, CRYGS, CRYZ, CTNNB1, CYB5R1, EIF4A2, ENO1, EPB41, EPB41L2, EPB41L3, EPHB1, ESD, FABP5, FLNC, FRMPD4, G6PD, GAPDH, GDI2, GJA3, GMPR2, GPI, GSR, GSS, HAAO, HSP90AA1, HSP90AB1, HSPA4, HSPA5, IMPDH1, JAM3, LCT, LDHB, LDHC, LGALS1, LIM2, LTA4H, ME1, MPV17L2, MT-CYB, MVD, MYO1A, NAXD, NDRG1, NEGR1, NME2, NRCAM, PACSIN3, PAFAH1B1, PCBD1, PEBP1, PEX10, PGAM1, PGK1, PGLS, PGM1, PHPT1, PKM, PLEC, PRDX1, PRDX6, PRKACA, PRPS2, PRX, PSMA6, PYGB, RAB11A, RAB13, RAB6C, RAB7A, RAC1, SEC14L2, SERPINB6, SMYD5, SPTA1, SPTBN1, TALDO1, TCP1, TGM2, TKT, TP53I3, TSEN2, TUBA1B, UBC, UCHL1, UGT1A5, VIM, WARS1, YKT6, YWHAB, YWHAG, YWHAH, ZNF747

Column: 6668845.f2.xlsx-HMC-C_HMC-N-Gene_Name
Caption: Table S2. Phosphopeptide annotation in HMC and ARC lenses  Click here for additional data file
Genes (29): ADH1A, ALDH1A3, ALDOA, BFSP1, BFSP2, CA4, CBR1, CRYAA, CRYBA1, CRYBA4, CRYBB2, CRYGC, EPB41, ESD, GAPDH, GSR, GSS, LGALS1, LTA4H, MPV17L2, MT-CYB, NRCAM, PGLS, PHPT1, PRDX6, PRKACA, PRPS2, TP53I3, WARS1

Column: 6668845.f2.xlsx-ARC-C_ARC-N-Gene_Name
Caption: Table S2. Phosphopeptide annotation in HMC and ARC lenses  Click here for additional data file
Genes (68): ACTA2, ADH1A, ALDH1A1, ALDOA, ALDOC, AQP2, ASMT, ATG4D, BFSP1, BFSP2, CA2, CAVIN1, CBR1, COTL1, CRYAA, CRYBA1, CRYBA2, CRYBA4, CRYBB1, CRYBB2, CRYGB, CRYGD, CRYGS, CRYZ, EIF4A2, ENO1, EPB41, FRMPD4, GAPDH, GJA3, GMPR2, GPI, GSS, HAAO, HSP90AA1, HSPA4, IMPDH1, JAM3, LCT, LDHB, LDHC, ME1, NDRG1, NME2, NRCAM, PACSIN3, PAFAH1B1, PCBD1, PEX10, PGAM1, PGM1, PKM, PLEC, PRDX6, PRKACA, PRPS2, PRX, PSMA6, PYGB, RAB13, SEC14L2, SPTBN1, TALDO1, TGM2, VIM, WARS1, YKT6, YWHAH

Column: 6668845.f2.xlsx-HMC-C_ARC-C-Gene_Name
Caption: Table S2. Phosphopeptide annotation in HMC and ARC lenses  Click here for additional data file
Genes (39): ADH1A, ALDH1A1, ALDOA, ALDOC, ASMT, BASP1, BFSP1, BFSP2, CBR1, CRYAA, CRYBA1, CRYBA4, CRYBB1, CRYBB2, CRYBB3, CRYGC, CRYGD, EPB41, FRMPD4, GPI, GSR, HSPA4, LDHC, LGALS1, MPV17L2, PGAM1, PGK1, PGLS, PKM, PLEC, PRKACA, PRX, SEC14L2, SERPINB6, TP53I3, UBC, YKT6, YWHAB, YWHAH

Column: 6668845.f2.xlsx-HMC-N_ARC-N-Gene_Name
Caption: Table S2. Phosphopeptide annotation in HMC and ARC lenses  Click here for additional data file
Genes (46): ADH1A, ALDH1A1, ALDOA, ANK2, ATG4D, BFSP1, BFSP2, BPGM, CA2, CBR1, CRYAA, CRYBA1, CRYBA4, CRYBB1, CRYBB3, CRYGB, CRYGC, CRYGS, CRYZ, EIF4A2, ESD, FRMPD4, GAPDH, GSS, HAAO, HSP90AA1, IMPDH1, JAM3, LDHB, ME1, NAXD, NDRG1, NRCAM, PACSIN3, PEX10, PGAM1, PGK1, PHPT1, PLEC, PYGB, SEC14L2, SERPINB6, TALDO1, TP53I3, UBC, YWHAB

Column: BMRI2021-6668845.nxml--Gene_name
Caption: expressed phosphosites were found in the α-crystallin B chain, at S21, T170, and S76. **Table 4**  Phosphosites differentially expressed in HMC-N vs ARC-NALDH1A1ALDOAATG4DCA2CRYAACRYBA4CRYBB3CRYZEIF4A2ESDGAPDHGSSIMPDH1BFSP2PACSIN3PEX10PHPT1PLECPYGBSEC14L2UBCYWHABCRYBA1HAAONDRG1CRYBB1BFSP1PGK1CBR1CRYGS
Genes (30): ALDH1A1, ALDOA, ATG4D, BFSP1, BFSP2, CA2, CBR1, CRYAA, CRYBA1, CRYBA4, CRYBB1, CRYBB3, CRYGS, CRYZ, EIF4A2, ESD, GAPDH, GSS, HAAO, IMPDH1, NDRG1, PACSIN3, PEX10, PGK1, PHPT1, PLEC, PYGB, SEC14L2, UBC, YWHAB
